Gene lists read by software from the paper's tables and supplementary files (Rummagene). Names were converted to human gene symbols, whatever the organism studied; row order is not kept.

Genes (280): PLAT, CPA4, SERPINB2, ASPRV1, KLK8, UPK2, MALL, SOWAHB, FUT3, AKR1C1, PRB2, THBS2, RNF39, EGLN3, SUGCT, PLAAT3, VWA5A, IGFL1, KRT8, LRATD1, ABLIM2, HOPX, SLAMF9, ABCA12, IGFBP3, ITGB2, RAB25, ALDH3B2, MACC1, ACSL1, EVPL, MMP10, NECTIN4, FILIP1L, TMPRSS13, TGM1, HMOX1, BICDL2, KRTDAP, PRSS22, MUC16, QPRT, SERPINB13, WNT9A, METRNL, SLC38A5, ADAMTS9, SCG5, PRR15, FOLR3, EPHX3, RAB11FIP1, CALML5, RTKN2, CASZ1, PTGES, CA9, RAB15, PROM2, ALDH1A3, LMO7, LYPD3, H2BC21, SLC7A5, GAB2, EPS8L1, GRHL1, HID1, PDPN, MACF1, CARD18, ARHGEF37, PLEKHA7, NDRG1, SAA2, CEACAM6, TM7SF2, CENPF, DEPP1, SPRR2A, VCAN, LLGL2, CLIP4, UCN2, COL9A2, BNIPL, MYEOV, GPRC5A, KRT75, IKBIP, MROH6, KIRREL1, DENND1C, VWF, LIPA, SYTL2, ANKRD22, HSPB8, SLC25A23, MYO3B, RALGPS1, LGALS3, SCNN1B, PITX1, AQP9, SPTBN2, RHOV, B3GNT3, LY6G6C, ACP7, MUC15, SCEL, SLC44A4, DBNDD1, NUPR1, ARRB1, VGLL1, SFRP1, ATP6V1C2, SERPINE1, CA12, MAPRE2, SACK1E, VILL, RHPN1, DOCK3, COL4A1, PSG5, TRIML2, STEAP4, FLG, CERCAM, FLRT2, LY6D, FAT2, BSPRY, COBL, SEMA4B, TMPRSS4, KLK12, LAYN, DHRS11, GUCY1B1, CDH11, TINCR, PAQR7, SHF, TMPRSS11E, MYCN, ANXA9, SLC5A1, CRYAB, ECM1, RGS2, TRIM16, MAP2, ELF3, TMEM45B, LCE3E, GOLT1A, KPRP, DPYSL4, SCD, CPED1, CAMK2N1, PGLYRP3, CKB, ADGRF1, MFSD6, OXTR, ACP3, S100P, KCNJ15, SNAI2, VTCN1, PRSS27, ZNF185, EPGN, SLC44A2, KRT31, JAG1, S100A2, TRIM2, AIF1L, ANO8, KRT16, DGAT2, ERBB3, EMP1, KCNG1, SLC6A8, NR2F2, TNC, TSPAN1, TMC5, GSDMA, SERPINE2, POF1B, CRACDL, CALHM5, PLA2G4F, TIMP2, KRT7, MYL9, PDZK1IP1, DYRK3, VWA1, UPK3B, ACSS2, LPXN, RHCG, CGN, EGR3, COXFA4L2, SORT1, IGFL2, CDC42BPG, PCDH1, LNX1, SORL1, CSGALNACT1, P4HTM, BEAN1, GALNT5, KCNMA1, DDAH1, S100A8, ADAMTSL4, PLEKHG6, SPRR4, ATP6V0E2, ANXA11, CLCF1, CLDN7, SEMA6A, CLTRN, SNCG, CRYBG2, MYO5B, KRT19, TMEM79, LYPD5, GDA, C6orf132, RPTN, HLA-G, LCE1A, CTXN1, PLCD1, SLC39A2, LCE3D, ITGB8, ZP4, KRT78, SLC28A3, KCNN4, MINDY1, UNC13D, MAL2, SLC7A11, LAMA2, CFLAR, SERPINB7, SLC39A8, CAST, FXYD3, PLA2G7, GATA3, DLG1, G0S2, KLK9, PADI2, MVD, ADGRL2, CNFN, IL1RN, TMEM125, AKR1C2, ITGA5, SH3BGRL2
Column: mmc2.xlsx-Data_S1-gene
Caption: NHEK-Ds to NHEK-Ps, we identified 289 differentially expressed genes (DEGs) (242 upregulated, 47 downregulated; **Data S1**)  Document S2. Data S1–S9

Genes (378): PHACTR4, QPCT, OXTR, SLC44A4, S100A9, TRIM16, SLC9A7, INPP5D, CHAC1, PIK3CB, TPPP, ESCO2, APRT, CALM2, N4BP2, CMPK2, TPX2, KRT4, NRG1, UNC5A, NELFCD, LTBP2, KNL1, SCNN1A, SLC4A7, UPK2, UFL1, SRPX2, KRT15, RTN2, PDPR, RSRC1, MAGT1, SLC1A3, MPC1, CDH16, TJP3, ACTR1B, EMP2, NDC80, PODXL, ALDH1A3, CKAP2L, KCNN4, KRT80, MT1E, APOBEC3B, SLC6A8, SASH1, KRT7, ITGB1, TOP2A, ADGRB2, DIAPH3, CDCA8, BRCA2, ARHGEF40, NUDT14, PTHLH, TCTA, PBRM1, MAL2, AKAP11, SLC35C1, MME, MGAM, AURKB, IFNK, EHBP1, MCM6, REPS2, ADAMTS9, FECH, TMEM106B, CCNA2, SPNS2, PTGS2, SIRAL1, SAA2, NUSAP1, IGFBP3, CXCL5, UBE2W, MPZL1, GABRP, SNX4, CASP3, IQGAP3, FBLN1, HPS3, PHTF2, NUFIP2, HMMR, MMP9, C5orf24, TTK, CLCN5, SHCBP1, FOXO3, STRADB, NCAPH, IL32, KCTD12, MAPRE1, NFAT5, ALDH1L2, MTSS2, SLC6A9, INHBA, GSDMC, FOXM1, KIF20A, RAD23B, SLC18A2, DCBLD2, TNF, HIBADH, UFM1, HMGB2, CALML5, SACK1D, MYBL2, ADAM19, CCNA1, GGT6, PLK4, NCCRP1, IL1R2, CDT1, STEAP4, SKA1, SH2D5, SIX4, CLMB, FAM199X, NID1, CDCA5, ADIPOR1, FAM111B, SAV1, TDG, ICAM1, P3H2, LCE6A, MMP1, SPRR2D, SLC44A1, CDSN, INTS2, KLK7, RPL15, CCNB2, CDC45, CLIP4, MRC2, ACTG2, CDK19, HINT3, ADAM10, ANP32E, THBS2, GPX2, B4GALT4, MEOX1, HIPK3, BACH1, CEP55, GPR132, PTPN1, HAS3, GALNT7, GALNT5, ESPL1, BIRC5, MIGA1, COXFA4L3, HID1, DNAJB14, DISP2, TIMP3, IL37, APOL6, STAG2, ATP7A, CBS, WDR76, ATG5, MXRA5, GRAMD2B, DEPDC1, CDCA3, COXFA4L2, POLR1F, KIFC1, SERPINB4, GPRC5A, SPRR2F, CXCL1, ACSL4, PAK2, MAPK11, ELK3, ARRB1, ANPEP, GJA5, NAALADL2, PRSS22, ADAMTSL5, TCEAL8, RTKN2, IFIT2, ABHD3, CPNE3, TNFAIP2, TIMP2, AKAP12, FAM20C, ABAT, ARF6, PKMYT1, RBM47, CUL9, CDC20, SPRR2E, CCBE1, DPP4, CDK1, MTX3, GPD2, RAB27B, ECT2, BPGM, KIF18B, STEAP2, ANO1, DESI2, KCTD11, IL33, ZDHHC20, PADI2, DKK1, RAB28, CSMD3, SLCO3A1, KIF14, FRAS1, TRIM47, CRABP2, LIPA, H3-3A, SCARB2, KIF18A, RAP2A, EML1, BUB1B, PRC1, ASS1, DIS3L, MMP3, EREG, PLAAT3, SEMA3A, SPRR2G, XBP1, UNC5B, ELP1, DUSP10, OSGIN2, CEMIP, SPC25, IQCN, CRCT1, MCM10, LIF, RUNX2, ARFGEF2, G3BP2, TMEM167A, NIPSNAP2, KIF2C, BUB1, ATOSA, ARFGAP3, CLSPN, HJURP, SUFU, NCAPG, NLRP10, NHLRC3, NEK7, SPAG5, SPRR2A, NEK2, KIF11, RAP1GAP, ELF3, TK1, SYTL2, ROR1, PICALM, MCAM, LCE3E, THY1, CENPF, CLIC4, MBNL2, ATAD3B, PLAT, HYAL1, KIF4A, DLGAP5, CCDC43, SNCG, ZDHHC13, TCF19, COL7A1, PLAAT4, PGRMC2, FAF2, DLK2, PBK, S100A7A, MUC1, RARRES1, RAB14, DTL, HS2ST1, RAB15, CHUK, WASF3, SUGCT, CXCL10, MMP2, EPG5, PLTP, SGMS2, LMNB1, FNDC3A, IGFL2, ANKRD13A, TRIML2, RBL1, GXYLT1, TMED2, COL5A2, PXK, LGALS8, CAV1, UBE2C, SLC43A3, S100A8, MKRN1, ARHGAP11A, QKI, GMFB, AASDHPPT, GOLPH3, ZBTB41, MAP7D2, CA9, CCNB1, CARD11, PLK1, SKA3, CNFN, SLMAP, MACC1, SLAMF9, NDUFA12, TMEM245, CDC6, ITPR3, TMPO, GALNT3, ZMYND11, KCNQ5, THSD4, ABCA12
Column: mmc2.xlsx-Data_S2-gene
Caption: NHEK-Ds to NHEK-Ps, we identified 289 differentially expressed genes (DEGs) (242 upregulated, 47 downregulated; **Data S1**)  Document S2. Data S1–S9

Genes (120): GOPC, CA2, LCE1F, NUAK1, NMB, MT2A, PTPRZ1, BZW1, MARCKS, ATL2, MSRB3, RNASE7, RBPJ, HPGD, SPRR2A, SLC2A3, HSPB8, CEP170, LYPD5, KRT19, IL32, PGM1, PTBP3, RNF141, GXYLT1, ITGA5, RAB11FIP1, CEP55, RBMS1, PMAIP1, WDFY2, GALNT5, SERPINB4, LIF, RAP2C, RRM2, ACSL4, ALOXE3, PJA2, CCDC80, SMPD3, LRP1, TGM2, NUPR1, SCNN1A, PPP1CB, CDH13, CLIP2, ARL4D, G0S2, MAP1B, CALML5, SGK1, GSDMA, BPIFC, SEMA4B, LOX, STK38, PRSS22, SLC7A11, C2orf69, ITGA6, PDGFB, SORL1, LCE2B, ESM1, CYP1B1, PRRC2C, SYTL2, DDX3Y, TUBA1A, DEPP1, BOD1, PDIA4, SLPI, DCPH1, SOX4, TMEM245, NIPAL4, TRAK2, POLB, CEACAM6, FHL1, MALL, KIF11, PTPN1, RPRD1B, CFTR, EFNA1, CXADR, TSPYL2, MKRN1, TGFBR1, SLC36A1, KCNN4, AOX1, SMAP1, FYTTD1, DHFR, ALDH1L2, ODAPH, RMND5A, GPRC5A, NCEH1, PCSK7, ATP11C, SNCG, KRT31, FLRT3, DNAJB5, RNGTT, TMEM45A, KLHL28, AKT3, DUSP6, WSB1, SERPINE1, TRIM2, TMEM87B, LY6G6C
Column: mmc2.xlsx-Data_S3-gene
Caption: NHEK-Ds to NHEK-Ps, we identified 289 differentially expressed genes (DEGs) (242 upregulated, 47 downregulated; **Data S1**)  Document S2. Data S1–S9

Genes (253): HAP1, RASAL1, SERTAD2, DOCK9, FTH1, SLC36A1, ODAPH, ALOX15B, MSANTD3, FGD6, CAMSAP1, ADAM15, NEDD4, SLC43A3, PCMTD1, ESM1, AMMECR1, AKR1C3, CLCN5, RALA, ADAMTS14, ITGB5, HSD17B2, THYN1, MAL2, KISS1, DKK1, UBA6, CAVIN3, CNNM4, CHRNB1, RAET1L, ANTXR1, IRX5, FABP5, TGFBI, PDK3, ARRDC3, WASHC2C, GDPD2, RARRES1, SACK1C, KLF8, PICALM, CCN2, ATE1, ADAMTSL4, HEPHL1, DAB2, KRT13, CAMK2N1, DNAJC6, VIM, DUOX1, MYH14, LCE2A, CST6, CAST, KIAA0232, CPNE7, EPB41L4B, NNT, GOLM2, THY1, GSPT2, MMP2, ENOX2, LGALSL, KRT4, SLC39A8, MYH7B, TNC, TRIM8, NR1D1, CDC42EP3, F2R, NRARP, C1orf21, PLA2G2F, LRRC20, HS3ST1, ZNF267, AXL, PALMD, LARGE2, PELI1, EPN3, PCTP, DNER, ELL3, PKN2, NOTCH3, NCEH1, NR1D2, LZIC, LAMC2, PDPK1, NRP1, ABCA1, ADAMTS6, PRSS22, PI3, HMGB3, ARL4D, SPRR2G, LYRM1, SNCG, EPHB2, RPS6KB1, MTUS1, AZGP1, COL9A2, ADIPOR1, MACF1, SNAPIN, MAOA, SLAMF7, ZP4, MAGI1, ASPRV1, ZYG11B, PURB, CXCL8, MAB21L4, CALML5, LCP1, GJA5, AGR2, S100P, IGFBP2, VPS50, TNIK, FUT4, BPGM, ARL8A, FHL1, ETS2, CNN3, GALNT5, SGPP2, PTPRZ1, CLDN1, NEFH, PRDM1, NEBL, ELL2, AMFR, SPOPL, PMEPA1, FGFBP1, CFAP157, FLG, LTB4R, RMND5A, SPNS2, HYAL1, BDKRB2, WNT9A, TMOD2, NTNG1, IL6R, PEG10, SERPINE2, LPCAT2, VPS4B, TMTC4, SALL4, GBP1, CDHR1, KIAA0040, UPK3BL1, HDAC9, BASP1, GPRC5B, OXTR, TIMP2, PLA2G15, WNT5B, SKIC8, DDX21, CLMN, LAMB3, AMOT, FOXM1, TCEA1, ABAT, JAG1, ARHGAP23, MAPK6, LRP11, UPK1B, IGSF9, SNX9, TGFA, NTM, PITX1, ARHGAP18, ARHGAP19, RBMS2, ADAM19, IL33, IRF2BPL, SPINK6, LSM14A, ACSS2, WSB2, TEF, SLC35D2, TAGLN3, C6orf15, CNFN, ITGA2, EFNA3, ACVR1, CRIP2, ITPRIPL2, ADAM10, VEGFC, CDK6, ANLN, JOSD1, ANXA6, SPRR4, FOS, HCFC2, MAP3K7, DDX3Y, AP1S3, ANKRD13A, ALDH1A3, TRAPPC1, LAMA3, LY6D, BICDL1, RNASE7, IGFL2, RAPGEFL1, KCNJ15, BCAM, RUNDC3A, KRT18, PRKCH, ARHGAP5, KRTDAP, CYGB, KRT15, SERPINB3, WSB1, APOOL, MBNL2, TACC1, NCOA2, MX2
Column: mmc2.xlsx-Data_S4-gene
Caption: NHEK-Ds to NHEK-Ps, we identified 289 differentially expressed genes (DEGs) (242 upregulated, 47 downregulated; **Data S1**)  Document S2. Data S1–S9

Genes (804): JOSD1, LCE1F, PTPRZ1, CCDC80, MUC16, ECT2, PCDH1, MAB21L4, MME, TCEAL8, F2R, AGR2, RPTN, PURB, SLCO3A1, TRIM47, ESPL1, PLTP, UCN2, TMPRSS13, RAB27B, KCNN4, FYTTD1, AKT3, STAG2, MYL9, SHCBP1, TSPYL2, HYAL1, RHCG, TIMP2, ELP1, LSM14A, ZDHHC13, RHPN1, PCSK7, SH3BGRL2, ARHGAP23, AXL, NTM, DPYSL4, ATP11C, KIF11, TRIML2, FAT2, ANTXR1, KIF18B, IGFBP3, RBPJ, TMPO, ATL2, MGAM, GBP1, NR1D2, EGR3, DKK1, BRCA2, CCNB1, SIX4, G0S2, GABRP, RBL1, RAB14, PITX1, TMEM45B, INPP5D, ELL2, DNAJC6, WNT5B, ADAM15, FLG, FUT4, SPRR2G, PLA2G4F, CCDC43, PLEKHG6, B4GALT4, KRT7, PBRM1, KRT16, MAP1B, NCAPG, HS2ST1, TPPP, DGAT2, HAP1, MTUS1, SFRP1, WSB1, KCNMA1, LYRM1, PLAAT3, UBE2C, APOOL, FHL1, FOXO3, MYH14, FLRT3, NAALADL2, HCFC2, MFSD6, ANO1, SAA2, TRIM16, CDC20, CHUK, KRT75, FAM111B, LMO7, COBL, ITPR3, SPRR2A, FNDC3A, SYTL2, EGLN3, ITGA2, ACP3, NRARP, CKAP2L, SUFU, DISP2, MT2A, ITGB2, CALHM5, FTH1, ADAMTSL4, TGM1, CLDN1, ZDHHC20, H2BC21, MAPK11, SOWAHB, TMC5, NHLRC3, SNX9, ADGRF1, FXYD3, S100P, CXCL8, SNAPIN, SPTBN2, NUAK1, SLC44A4, ECM1, STEAP4, CDC42EP3, FAF2, KRTDAP, TMEM87B, ZNF185, EHBP1, SLC28A3, ARFGAP3, GOLPH3, IFIT2, RUNDC3A, PTGS2, ITGB8, SLC25A23, KISS1, RNASE7, TINCR, RRM2, KRT18, NRP1, SLC44A1, UNC5B, NEDD4, AASDHPPT, SPRR4, ARHGEF37, GATA3, KIAA0040, MMP1, PTGES, UPK1B, MPZL1, NID1, GSPT2, KRT15, PELI1, LAMC2, STRADB, LY6G6C, LZIC, DCPH1, UFL1, AIF1L, SLC36A1, SLC7A11, CLDN7, SPNS2, CDCA8, SERPINB2, C6orf15, PRB2, GPD2, OXTR, RAD23B, CPNE3, NUPR1, GPX2, LCE1A, ANXA9, S100A2, NFAT5, NELFCD, MARCKS, MAPRE1, RPRD1B, TRAPPC1, CRACDL, TGFA, PHACTR4, CDCA5, EPS8L1, GSDMC, TMED2, PLCD1, PKMYT1, CALML5, NCCRP1, KRT80, SPRR2F, LLGL2, GALNT7, PCMTD1, NCOA2, DIS3L, CAMSAP1, PLAT, DLGAP5, HAS3, ARHGAP11A, CLMN, SCARB2, ZNF267, BZW1, PGRMC2, CDHR1, CALM2, UBE2W, PGLYRP3, RBMS1, CLCN5, PLAAT4, CKB, NNT, COL4A1, TRIM2, STK38, SNCG, PTPN1, DCBLD2, SGK1, P3H2, GRHL1, MPC1, CLCF1, PEG10, PRC1, ANXA11, SMPD3, TMEM245, IL37, IGFBP2, RBM47, ADAM10, LCE3E, GOLM2, VPS4B, MACF1, ANXA6, HOPX, ELL3, IL33, ANKRD13A, KLHL28, CNN3, LTBP2, ANP32E, GXYLT1, LAMB3, CXCL10, ACSS2, COXFA4L2, CPED1, RPS6KB1, PRKCH, ABLIM2, C1orf21, AURKB, ODAPH, ROR1, LPXN, CARD11, SPRR2E, LYPD3, DUSP10, TNC, ATOSA, RAP1GAP, ITGA5, PDPN, ATE1, RAPGEFL1, AKR1C2, OSGIN2, DEPDC1, EMP2, CASP3, EPHB2, FOXM1, CDK19, MAGT1, LIPA, MTSS2, TMPRSS4, AMFR, LCE3D, UNC5A, SACK1E, SGMS2, IFNK, NEFH, POLR1F, GDPD2, ERBB3, VTCN1, ZP4, BUB1, DUOX1, GSDMA, ITGB5, SEMA4B, WASF3, SCG5, PRSS27, ACSL4, DPP4, KLK9, PALMD, SLC5A1, CDSN, HJURP, LAYN, C5orf24, FUT3, NR1D1, MIGA1, MAP3K7, SPOPL, SERPINE1, BSPRY, PMEPA1, ALOXE3, SH2D5, CFTR, IRX5, DUSP6, IQCN, SERTAD2, LARGE2, MXRA5, HPGD, HLA-G, PRDM1, HID1, MAP2, UNC13D, RNF39, SCD, NTNG1, NECTIN4, BDKRB2, SERPINB4, SLPI, SAV1, MAL2, ACTR1B, LCP1, ATG5, SLAMF9, RTKN2, SPC25, QKI, RUNX2, WDFY2, PICALM, DNER, MACC1, CDH16, SCNN1A, CRABP2, ACP7, BOD1, TAGLN3, ARL4D, LIF, DDAH1, SLC43A3, MYO3B, ENOX2, TMEM125, SERPINB13, RAB11FIP1, CDT1, RASAL1, INTS2, LOX, VWF, CDCA3, SNAI2, GMFB, UPK3BL1, IGSF9, PTHLH, PHTF2, PTBP3, LAMA2, MYH7B, MSANTD3, TGM2, MMP10, SLC18A2, ADAMTS9, FGD6, NCEH1, SLC44A2, CHRNB1, MAOA, LMNB1, PSG5, IQGAP3, PLK1, SUGCT, VGLL1, HIBADH, BEAN1, EPB41L4B, SLC39A8, TNF, AKAP11, SLC1A3, LCE6A, SORT1, S100A9, SLC6A8, PLA2G15, KPRP, ARHGAP5, ADGRL2, SGPP2, CCNB2, BUB1B, BPIFC, DENND1C, PKN2, HMGB2, DYRK3, NUFIP2, CA9, LGALSL, PXK, CYGB, B3GNT3, KIF18A, KCNJ15, CEP55, GDA, FOLR3, MINDY1, RNGTT, CCNA1, WASHC2C, CARD18, SPINK6, REPS2, BNIPL, SERPINB7, MKRN1, VILL, CDH11, SHF, TACC1, SOX4, GJA5, BPGM, CXADR, ACSL1, PI3, ALDH1L2, S100A8, TMEM45A, PGM1, CAMK2N1, FLRT2, GUCY1B1, SACK1C, MSRB3, RMND5A, ALDH3B2, CDC45, EMP1, SKA1, TOP2A, LRP1, KLF8, MT1E, BICDL2, IGFL2, WSB2, ALDH1A3, PLEKHA7, DBNDD1, CNFN, FABP5, TMPRSS11E, DNAJB14, MUC1, PDIA4, AP1S3, DAB2, NIPSNAP2, MYBL2, CDK1, H3-3A, FGFBP1, SPRR2D, TPX2, CLIC4, MX2, PADI2, PBK, PPP1CB, KRT13, KLK8, ESM1, TNFAIP2, NIPAL4, RAB15, AKR1C1, KRT31, MBNL2, DLG1, PAK2, PROM2, LY6D, LNX1, MCM10, JAG1, CGN, CSGALNACT1, FRAS1, MTX3, NDC80, CAVIN3, KIAA0232, RHOV, MYCN, SCEL, N4BP2, KLK7, HSD17B2, ETS2, DDX21, MYEOV, VEGFC, C6orf132, CSMD3, KIF14, CLMB, SRPX2, ATP6V0E2, ARFGEF2, TSPAN1, CDC42BPG, NUSAP1, DESI2, DDX3Y, GALNT3, LGALS3, ABCA12, VIM, MYO5B, SALL4, VWA5A, FILIP1L, MMP3, BCAM, EFNA3, ADIPOR1, CAST, ADGRB2, LRRC20, VCAN, SLC35D2, KRT19, UPK2, NEBL, KCTD12, MUC15, CXCL5, ALOX15B, EFNA1, CRIP2, IL6R, LRATD1, ELF3, CPA4, RALGPS1, CDC6, NDRG1, SERPINB3, METRNL, CRYAB, ATAD3B, ITPRIPL2, TTK, TMOD2, TCF19, HMMR, COL9A2, ARRDC3, KCTD11, ANPEP, DTL, CHAC1, G3BP2, ACVR1, HEPHL1, RTN2, TRAK2, SORL1, UPK3B, LYPD5, SKIC8, CA2, CRCT1, KRT8, DEPP1, POF1B, FECH, WNT9A, LTB4R, CA12, LCE2B, HMGB3, EPG5, AMMECR1, PRR15, THYN1, ANKRD22, LCE2A, KCNG1, AOX1, NOTCH3, QPRT, CUL9, LPCAT2, TMEM79, CLIP4, ADAM19, BICDL1, SEMA3A, ESCO2, ZBTB41, ASS1, CLTRN, ABCA1, RBMS2, GAB2, SACK1D, GPR132, UBA6, HIPK3, RAET1L, QPCT, ZYG11B, MAPRE2, TK1, EPN3, SLC6A9, PIK3CB, PLK4, AZGP1, MMP9, ARRB1, RAB25, CEACAM6, MMP2, NCAPH, SLAMF7, SLC39A2, CENPF, KIF2C, THSD4, AMOT, FBLN1, CDH13, FAM20C, TGFBR1, PDK3, SLC7A5, KLK12, BIRC5, IGFL1, APOL6, GRAMD2B, NEK7, KCNQ5, MALL, CDK6, CEP170, PDPK1, GALNT5, EREG, INHBA, SCNN1B, CCNA2, TRIM8, ADAMTS6, HPS3, COL7A1, RALA, APOBEC3B, RARRES1, HSPB8, VPS50, ABAT, MCM6, CASZ1, LAMA3, PCTP, P4HTM, COXFA4L3, STEAP2, PJA2, RPL15, CLSPN, UFM1, C2orf69, RAB28, TMEM167A, PMAIP1, ELK3, DIAPH3, GPRC5A, IL32, ITGB1, SLC35C1, NRG1, DOCK9, SLC9A7, THY1, MEOX1, CERCAM, CPNE7, SIRAL1, NEK2, ANO8, ZMYND11, CBS, ICAM1, TMTC4, PDPR, PLA2G7, ATP6V1C2, CNNM4, MROH6, RAP2A, LRP11, CXCL1, ASPRV1, KIFC1, KRT78, MRC2, PRSS22, MAGI1, PLA2G2F, TM7SF2, EPHX3, VWA1, SERPINE2, POLB, ARL8A, TJP3, KRT4, RAP2C, DLK2, TEF, IL1R2, LGALS8, THBS2, NDUFA12, KIF20A, EVPL, PAQR7, ADAMTS14, SMAP1, SKA3, TDG, ADAMTSL5, CAV1
Column: mmc2.xlsx-Data_S5-GeneID
Caption: NHEK-Ds to NHEK-Ps, we identified 289 differentially expressed genes (DEGs) (242 upregulated, 47 downregulated; **Data S1**)  Document S2. Data S1–S9

Paper: PMC10202659
